Gene lists read by software from the paper's tables and supplementary files (Rummagene). Names were converted to human gene symbols, whatever the organism studied; row order is not kept.

Genes (11): CDKN1A, CLDN2, CLDN4, F11R, MUC1, MUC2, MUC5AC, OCLN, RPLP0, TJP1, TP53
Column: Table_1.docx-0-Gene

Paper: PMC12184380
